Source: Rummagene, which extracts columns of genes from supplementary tables. Genes are given as human symbols even where the study used another organism, and not in the table's order.

Genes (77): ADGRE3 AHNAK ARL14EP BPGM BST2 C3 CCL20 CCL4 CCL8 CCNB1IP1 CD44 CD74 CD83 CDKN1A CXCL9 DYRK2 EIF2AK4 FAM89A GADD45A HLA-DMB HLA-DPA1 HLA-DPB1 HLA-DRA HPRT1 IDO1 IFI27 IFI35 IFI44L IFITM1 IFNA1 IFNB1 IFNG IFNL1 IL10 IL18 IL18R1 IL1A IL1B IL1R2 IL2 IL6 IRAK2 IRF3 IRF7 JAK2 LILRB1 MDC1 MERTK MX1 NFKB1 NFKB2 NFKBIA NFKBIZ OAS1 OAS2 PCGF5 PLAAT4 POU2F2 PTGS2 PTX3 RELB RPL19 RPLP0 S100A9 SOCS1 SOCS3 SRC STAT2 TAP2 TDRD9 TGFB1 TNF TNFAIP3 TNFSF10 TNFSF13B ZBP1 ZBTB16
Column: mmc2.xlsx-Feuil1-Unnamed_0
Caption: the relative quantification of two complementary panels of genes20 involved in the immune response (**Data S1**)  Data S1. Innate Immune Transcriptional Signature during the Time Course of SARS-CoV-2 Infection, Related to Figure 3Briefly, after on-columns mRNA extraction, expression was evaluated using two different gene panels (composed of 96 and 12 genes respectively) using the Nanostring technology. Data treatment and normalization ware performed with nSolver analysis software (version 4.0, NanoString technologies). Results are expressed in counts and fold change induction compared to the mock condition

Paper: PMC7373044
